Paper: PMC12183871 (part 3 of 5)
Gene lists read by software from the paper's tables and supplementary files (Rummagene). Names were converted to human gene symbols, whatever the organism studied; row order is not kept.

Column: 12933_2025_2749_MOESM13_ESM.csv--SYMBOL
Genes (2180): RTTN, AFG2A, TSN, GALNT1, EFNA5, USP44, CTNNAL1, AP2B1, SEC22A, FAM107B, SLC39A13, ARMC9, VTA1, ZNF326, SLC5A3, PPP1R12B, TMPRSS7, SLC9C1, HS6ST1, ATL2, KPNA5, MED21, MYCBP2, SHPRH, XRRA1, RPTOR, MAPK10, CELF6, TFDP2, ZNF619, GREB1, CYP2R1, GBE1, TRANK1, OTOG, EBF1, RORB, MVB12B, HJURP, THADA, PIGC, SBF2, CAB39, ARAP2, CALD1, KEL, C10orf105, TMEM92, MED12L, HELT, SOSTDC1, COA1, FASLG, ATP5MC3, ABHD17B, RNF38, FBRSL1, VCAM1, POT1, PDCL, KCTD12, OSBPL3, LMLN, COLGALT1, PHACTR4, CHRM5, SPOPL, PNMA1, SEMA3A, ATP1A1, ADAM17, CLEC3B, CMPK2, FBXL5, MAP4K4, SEPTIN7, CUEDC1, HIPK3, CHD1, ECT2L, ODF2L, MEF2C, MIER3, IQGAP1, ANKRD28, CACNA2D1, UBL3, ZRANB3, ABCA1, CLDN14, MYLIP, GIGYF2, PRH2, CDC14A, ARHGAP15, ABCE1, IL22, SCN1A, RBM26, SALL3, DENND2C, PIK3R6, NBEAL1, ZNF292, PPP3CA, SLC16A14, KIF6, MGMT, ARID1B, TIMP3, GBA3, AGFG1, ZNF263, HNRNPD, EPG5, MARCKS, EDN1, UIMC1, COMMD8, ZSWIM5, ANO6, AKR1B15, PHF3, UHRF2, UBE3D, DNAJB12, DYRK1A, MRPS6, NUMB, SHOC1, TNFSF4, PPARG, ATG10, PPARGC1B, KTN1, DNAJA1, YTHDC2, CDC42EP3, STAM, RIPOR2, RUFY1, SRSF11, RASGRP1, SLC9A9, FHIP1B, EIF4ENIF1, DOCK10, HTR7, RPA3, FGF12, DISP1, MAP3K4, ARID1A, MTHFD1L, KYNU, CHN2, EPB41, KDM4C, MISO1, SPG11, AAGAB, ATXN10, FSTL4, PLEKHA5, SIPA1L1, C1orf21, ATP2A2, TMEM170B, NCOA1, TANC1, GMPR, ASB3, TNRC6A, SLC44A3, DPY19L2, PFDN4, CEBPD, CD46, HELB, MYO1E, AQP7, TNNI2, PDS5B, TMEFF2, NHLH2, BCL3, UBXN2B, PLD1, POLR1D, BCKDHB, GNAQ, CR2, MGST2, CD180, EMB, TLR4, UCN3, ZFP2, KSR1, ARB2A, CCSER1, VWF, KPNA4, MAPRE1, FBN3, ZNF18, PLAGL1, HERC5, USP25, ZNF107, CEP44, NRAS, SRI, SLAMF1, LHFPL2, LYPD6B, EOMES, INTS14, B3GNT2, PF4, OSBPL1A, RAB2A, SLC71A1, OR9A4, KDM7A, SLAIN2, EPAS1, PCSK1, AGL, RASA2, POU2F1, EAPP, SENP7, RLIG1, ARHGAP21, PDE4A, MXI1, HSPA4L, ATG16L2, SPIDR, TANC2, PLAAT5, ARSB, MITF, NCEH1, RTP2, TNFRSF11A, GPR135, SLC39A8, RABGAP1L, SEMA3C, RC3H1, RSL24D1, MAML3, ANKIB1, C4orf33, DUS3L, CD44, FEM1B, FBXL17, APOBEC3H, RGS6, HORMAD2, MAT2B, PARP11, SLC8A1, CALN1, TAOK3, ELF2, B4GALT6, MRPS22, QTMAN, CLTCL1, REV3L, SETD5, FLNB, HMGB2, TRIB1, HACE1, CDKL1, MECOM, UBA6, MRE11, PSMD12, MRPL33, CARD6, HACD2, CWC22, P2RY1, C12orf71, UBE2E3, MDH1, ZNF2, CUL3, TBC1D23, SLC40A1, CC2D2A, PET117, ARID5B, RGS1, CSMD3, MCTP1, USP1, NIBAN1, ATM, BCAR3, GNG10, TPM1, MFAP3, GTF2B, BTBD8, STK3, EIF2AK4, SLC18A1, LSM6, LEAP2, DNAJB4, CCDC59, IL6ST, POLL, KMT2C, CARMIL1, SCAPER, USP48, GLIS1, RBPJ, RUFY2, NSMCE2, SPRTN, FAR1, CACNA2D4, DCP1B, LHCGR, IKZF2, REEP3, C9orf72, LPP, ST3GAL1, COPRS, SLC16A12, SFT2D3, ANKRD50, MACIR, LRRC7, ARHGAP20, SDCCAG8, DZIP1, SNX27, PHTF2, EBAG9, TPD52L1, TDRD5, WNT4, RWDD3, CCNB1IP1, HDIP1, GREM1, NKIRAS1, TET2, UBAP2L, FBXW7, ALPK2, EIF3A, GHSR, NOBOX, KCMF1, KCNH7, TPRG1, PPP3CC, TRIB2, PUM1, IL1RAP, ATF6, OAT, P2RY12, DNAJC24, AZI2, SESN1, EXOC6B, FOXN2, DNM3, SQLE, BCHE, KCNH8, CC2D2B, NUDCD1, BDNF, PARP8, SRGAP1, VPS50, GBP1, DAB2, TIGD2, RNF34, MCTP2, SUSD2, NCOA6, SLF1, SLC20A2, HNRNPR, GCM1, APBA1, RBMS1, HIVEP2, RIC1, FPGT, RNLS, SGK1, GLCCI1, NEK1, CARD18, TMEM37, C4BPA, ADCY3, PPP2R5A, SCAND1, RAP1A, KIF16B, ZNF648, CEP128, YBX1, NEDD4, PIAS1, SMC4, MKX, LRRC58, RFX7, FILIP1L, UBQLNL, MYOM1, ASPM, TBL1XR1, KIFBP, CLPB, TMEM225B, DYNC1I2, DHRS2, TSPYL5, NFYB, PDCD1LG2, GGT5, CEP152, DCBLD2, DACT1, MDFIC, PPAT, ALMS1, AREG, ICA1, CRX, PYURF, OLFML2B, FNDC3A, SUPT3H, ZUP1, STARD3NL, CYP39A1, MTA3, MAP2K5, ATP13A4, DYNLT5, CDC42SE2, SYTL2, PLEKHG7, CEP63, OR52K2, USF3, DCLRE1A, GOT2, APC, PRPF18, ANKRD12, HMGCS2, MTRF1L, ZFP64, LRRC37A3, KLHDC10, LURAP1L, NREP, KIAA1614, ZNF438, INSM2, TOGARAM1, USP3, SORCS1, SOCS5, GCLM, GRHL2, CGGBP1, SEL1L3, PLA2R1, DEPDC5, DAPP1, GALNT13, SCAF4, DENND4C, EFNA1, ZNF507, IGFN1, TMEM168, AKAP13, NFIL3, CFD, CCNH, IMPA2, SLC17A5, SUPT20H, DNAJB14, LAMA3, RLN1, NFIA, CENPE, MTDH, GNA14, HNMT, C21orf58, DCUN1D5, CISD1, CLASP1, ZSWIM2, CCDC171, APCDD1L, CYP26C1, HBP1, UQCRC1, DUS2, ATP8B4, KLHL32, ARHGEF33, FBXO42, USP24, C3orf38, PCGF5, RGS12, ZNF875, ARMH4, AGBL3, OXER1, FUT8, PRR16, PIAS2, UBR2, MTERF2, NMD3, MSR1, LRRN3, CSGALNACT2, ERBIN, NARF, TSGA10, MACO1, CD28, RELN, HERC4, AFF3, FBXO38, TENM2, COQ2, LRRC1, MARCHF5, KCNMB2, ZNF425, CPA4, SH3RF1, MYOZ2, IGF2BP3, ADGB, PAK1, STT3B, ADO, HIF1A, WDFY4, LCN12, ZRANB2, KDR, SNTB1, PTK2, FOXJ3, COP1, BTN1A1, SORL1, RCHY1, HOMER1, MYT1L, MAPKAP1, EIF4A3, SPEF2, ZCCHC4, IFT80, VWA8, EHD4, AHDC1, ZFHX3, GORASP2, PEX14, TTC39C, STRBP, ENPP5, HNRNPLL, KANSL1L, RPS6KB1, CATSPERE, SCLT1, BBS9, LRRC70, PSMD14, MKLN1, KPNA1, PHACTR2, TGIF1, GXYLT1, AADAT, RAB28, KCNAB1, ACACA, CDK14, TSNARE1, TMEM247, ESF1, GPR25, ACOT12, TTLL5, OR2T8, CHST2, DPYD, ACVR2A, MON2, LLPH, LMO7, FTCDNL1, DDX60L, ST6GALNAC3, AKT3, NIBAN3, TULP4, POLRMT, PCED1B, RSRC1, KLHL28, KTI12, DIS3L2, DMRTA2, SH3GL2, STX18, RASSF9, TRIQK, MGARP, SNX2, IRF6, MTIF2, CHCHD3, ST8SIA4, POC1A, TLK1, PRKAG2, GPR183, PLXDC2, SDK1, SPECC1, ATP11B, TRAPPC13, UAP1, GNAZ, STAB2, ZBTB2, ZDHHC3, SMG1, BMP10, SMARCC1, RAP1GDS1, ZFAND5, EPS15, HOPX, ZEB1, CSNK2A3, RSPO2, TAX1BP1, PSMD1, DMBT1, NFIB, PDE7B, LIMA1, LGALSL, FARSB, C6orf120, KCNIP1, SEMA6A, MLNR, PPP1R8, PEX3, TMBIM4, PTPN11, PDE1C, HUS1B, ALG5, ASTE1, PAWR, TPH2, CTXN3, FAM133B, CWC27, S1PR1, ETNPPL, RBM27, MORC3, DENND1A, ZFPM2, ZNF343, RCN2, PPM1A, PITRM1, DCAF5, ATG2B, NGLY1, ANXA1, DMTF1, ATP6V1D, TMEM207, RFX3, CRYZL1, SRPK1, USP33, PLSCR5, RMI1, C2CD5, REC114, KMT2E, RTN4RL2, CXCL8, SLC4A7, MR1, DHFR2, PRKG1, FBN2, ZC3H15, PKD2, GPBP1, EPHA2, OLIG1, PIEZO2, DBR1, TENT5A, PRKCE, LHX9, TMCC1, NDRG1, SFXN1, NUBPL, TACR1, TEX9, RNFT2, PRKACB, FHOD3, PDE4D, CDC42BPG, DSE, NCOA3, INPP5F, LARP6, MMRN1, DCTN1, GNG4, ENOSF1, POLR1B, CLEC6A, CAPZA2, ITGB1, PALLD, METTL21A, JAK2, E2F5, CDYL, ADRB2, RERE, PIGU, RAB21, INHBA, USP34, SPRY1, PPA2, UBE2E1, SLC12A4, PIGN, TLR10, DNA2, CACNB2, ZNF516, BBX, DRAM2, RGS2, BEGAIN, RAD18, NEK7, TAS2R43, HMBOX1, FAT4, FASTKD1, ENTPD7, IRX3, PLCB1, SCAF8, CHRM3, NEK9, SCMH1, FOXO3, CYRIA, FBN1, UBE2H, SLC14A2, MYZAP, SERTAD2, ARID2, TASOR2, MGRN1, PROCA1, HEATR5A, WDR7, ABCG2, TIAM2, MEIS1, IL1R1, FKBP15, TRAF5, SEC13, BCL2L11, PDGFC, MEGF9, TRIOBP, VEGFC, ATG5, KCTD3, ZBBX, DMXL2, VAMP4, BRCA2, ADAM32, KBTBD2, CDK7, ANGPTL1, TRIM33, PDCD6IP, PMS1, LSM14A, RNF13, ZNF638, IKZF3, NF1, LYST, FIG4, FOCAD, MGAT4A, SH3GLB1, CERKL, SMAD1, OTP, B3GNT6, LY75, GABPA, CNBD2, HSPB7, DRC8, KCNS2, DZIP1L, TRAF3IP2, STARD10, P4HA2, PLCL2, NLRC4, KCNJ2, GIMD1, ERN2, CCDC146, ALOX12, NRP2, FBXL20, MTMR2, DCLK2, TRHR, CETN3, NTPCR, CDC7, ZCWPW1, SPTBN1, METTL15, TRIM37, FMO1, PHF14, WDR3, SIK3, U2SURP, QTGAL, PPM1H, TRAF6, CLDN11, LRRK1, STK39, INTS6, ZNF484, TLR1, C1orf87, MAST4, CHP1, SLCO4C1, COX6C, PLOD1, PCNX2, PPIP5K2, AOPEP, CD200, WDFY3, DTD1, STARD13, NPAS2, CACNB4, MAP2K1, CLOCK, LDAH, CEP162, DAPK2, QKI, RABGEF1, BTAF1, JARID2, MAB21L2, YWHAQ, CCDC82, ETAA1, SDHAF3, NOG, JMJD1C, LYRM7, CAAP1, LRMDA, MYBPC1, ZFYVE26, SNX13, ERC1, SMARCA5, ATRN, OGN, GON4L, SLC35F5, FAM184A, PSMA8, NAPG, SVIP, MYCT1, SMIM20, NADK2, ATP2C1, NLGN1, SCPEP1, THRB, ADGRE2, TM4SF18, MAP3K13, SREK1, NLN, CERT1, ATP6V1A, PPARGC1A, RNF182, RALBP1, DPH5, TRIL, BTG4, VDAC2, ATG7, ACACB, RANBP17, ANKRD30BL, LAMP3, MED13, TRPS1, OSBPL8, FHDC1, TMEM26, TMEM240, SLC35D4, ALDH1A1, CTDSPL, ALDH3A1, ACAP2, STK17B, OR56B1, PAG1, NR3C1, AP3B1, COMMD10, TMEM182, ADGRF3, KICS2, NOX3, MRPL32, FRMD3, WWOX, MNS1, SLC26A4, MET, CMC1, ATP23, IFIH1, IWS1, GNAT3, PELO, PHF20L1, MAN1A1, SWAP70, MLLT10, PHF11, NUDT3, KCNJ6, CIT, PPP2R5E, LRRN1, ADAMTS19, ANK3, FANCG, AIMP1, GMDS, RPS6KA5, COL24A1, DGCR2, NBEA, NAA50, DUSP6, F2R, YARS2, DNAH12, KIAA1328, IGF2BP2, MAP4K5, CCSER2, SOX6, ZNF189, CLCA4, OR6P1, FAF2, AACS, NEDD9, BANK1, EPHA4, SUCO, ATXN1, SESTD1, CNOT2, UVRAG, MRPS28, STK4, PCBP3, DKK4, EEA1, EXOC4, VPS45, MYH6, FBXO34, DPYSL3, MAP3K5, CDK17, CD36, SLC22A11, NAP1L1, MMADHC, ATP10D, CELF3, PTPRK, CCDC170, RHEB, LMF1, COXFA4, HSPA4, SYNE1, HSPA9, ARFIP1, LRP8, CFAP20DC, EGLN1, VPS13A, CSTF3, TOP2B, LHFPL6, HMCN1, ZC3H13, CITED2, OR4E2, COL23A1, CD226, RTKN2, LACTB2, AGO3, TMTC2, NFKB1, HTR2B, USP6NL, CARMIL2, STRIT1, BTBD9, RUNX1, P4HA1, ZEB2, DIAPH3, TNKS, ADSS2, KCTD2, PLSCR2, RAB30, NR3C2, GLCE, VIM, PLEK, GAA, TSC22D2, RIOX2, TMEM74, STAU2, CAMK2B, SLC22A15, RAD54B, SLC45A4, APLP2, NBN, OGFRL1, AQP11, CBLB, ORC5, CYYR1, HAND1, RDX, ZNF704, PROB1, HTR2A, ZDHHC20, EFL1, SPRYD3, EIF4G3, ARHGEF16, SELL, PTH2R, ORC4, NFXL1, NEB, HACD4, SEMA4F, ANKMY2, SP100, SMAD2, IFT25, TBC1D4, CHRD, ATL1, DCT, TAF2, CHCHD5, ZMYND11, AKNAD1, PROKR2, ZNF451, TGFBR1, PRKAR2B, CTSO, PPM1B, TRIM44, FBXO47, KIAA1958, TBC1D2, SWT1, DHX15, ACP3, HTR4, RAB11FIP2, C15orf40, NCKAP1, NRIP1, ARL6, ROR1, VPS54, ZNF462, TRIP11, AHR, OSTF1, ZNF385D, UACA, VRK2, MLH1, SOX30, ST7, RYR1, ABL1, BEND5, C10orf67, ZNF124, EXT1, NLRP12, SFMBT1, CCR3, NEDD4L, ACKR4, CLEC17A, ZFP36L1, SLC35B3, CHCT1, FAM161A, GPHN, TP53BP2, ZNF37A, DAAM1, ABCB9, GPD2, RALA, SYCN, INPP4B, SLX4IP, ESD, RNF146, TP53TG5, USF2, HDAC9, CCER1, C1orf185, KAT6A, SUGCT, USP47, KCNK9, CDK8, DHRS9, AFF1, RAB33B, BRIP1, NPIPB5, ADAM10, SH2B2, AP1S1, RPL4, MFSD6, BLZF1, FBXW11, EML4, MEF2A, MYRIP, IFNGR1, ERCC6L2, ACSS2, ETS1, MBP, CAST, AUH, NPVF, GCA, IMPDH1, UPB1, MPZL3, PARD3, PCMTD1, ZNF706, TDRD7, CDC40, TMEM65, TNRC18, CDK5R1, ARHGEF28, CMTM7, BLOC1S6, OGDH, PPP1R12A, HELZ, RMP64, AP5M1, DCK, PHKG1, ZFP1, OXR1, SP140L, PJA2, CHD6, LTN1, C8orf34, CTLA4, CDK19, SDAD1, RIC8B, ARL5B, MAP4K3, NUP205, ACR, FIP1L1, ITM2B, WDR11, MTMR9, SAXO6, PLSCR1, BACH1, CAGE1, ATP5PB, ARFGEF1, C1QTNF7, PHKB, TCP11L2, ERP44, GRID1, C3, CSGALNACT1, NDUFS4, SDR42E1, RAP2A, LIPN, ZC3H14, DAOA, FCHSD2, KIDINS220, ZNF365, TGFBR2, NET1, ADAMTS3, YTHDF3, FKBP9, C8orf88, ELL2, CLASP2, CNOT6L, MIGA1, MIER1, TBCEL, TMEM200C, LRIF1, ZNF160, SOX17, IER3IP1, PRR18, CHD7, FIGNL1, UBP1, MPDZ, HMGB1, MBNL1, IGLL1, GPR88, UBE3A, PRKD3, TLCD4, CPNE3, RTL6, RRM1, USP8, COBLL1, ZFYVE9, RPRD2, NCOA5, HSF2, IMMP2L, IFT57, EVI5, SLC38A2, ZFAND6, ECT2, TM9SF2, FRY, PARP9, NCKAP1L, ALPK1, RASA1, WASL, KNTC1, RNF157, CCT5, GAB1, MINDY3, RXFP1, STIM2, FNBP1L, PRCP, ZCCHC2, ACTL7B, CACNG3, EFCAB13, SLC35E3, PPP1R1C, PRSS38, SPRED1, ZNRF1, DMP1, CPED1, NAF1, SEMA6B, SPRY2, VPS41, BMI1, ADTRP, NCF2, PAPOLA, PKP4, SGMS1, RAB18, SDCBP2, RNF152, AASDHPPT, MAP2, GPATCH2L, CXXC5, COX18, CKMT1A, USP40, CLYBL, LMBR1, SLC1A2, AP4E1, DDX10, ANO2, TMEM135, LIMK2, PTGER4, SERPINE2, GOLGB1, SARAF, TBCA, DACH1, NUP37, ADGRV1, EXOSC4, SP3, CXCR4, NOL7, ZNF184, GYPC, RAP1GAP2, BLTP1, XIRP2, PEDS1, TMEM100, MALT1, CMTR2, NPAT, RASAL3, ZBTB10, RALGAPA1, WDR19, ERCC6, PDE3A, RAG2, CREB1, CAMSAP3, AKAP7, XRCC4, IMMP1L, AADAC, DHFR, ZFAND2A, RUFY4, METTL16, CNTNAP5, AUTS2, RXRA, ZNF407, ARHGAP18, COL14A1, TACSTD2, USP15, OGDHL, TBC1D22A, IFT81, STXBP6, TBC1D15, ADGRG6, FLYWCH1, ELMO1, ITFG1, PPIC, CRADD, CPEB2, RFX8, TIGD4, ELP4, NDFIP2, NUP54, CEP170, AGTPBP1, ARID3B, SCFD1, PRKAG3, KAZALD1, SLC35A5, FNIP2, ASCC3, S1PR3, CRACDL, INSM1, TMEM178A, LPGAT1, ANKS1A, BTRC, TANK, GSTCD, HDAC5, SMARCA2, RUNX2, PYGL, SLC9A4, WASF1, WRN, DYSF, CYP2J2, FERMT1, SCEL, NBAS, LRP12, TRIM69, PICALM, PSD3, TAF3, SGIP1, MSTN, KPNA3, DPP4, CERS6, FOXN3, CSNK1G3, CYTIP, MTR, ZNF668, GAPT, KIF13A, TEX15, TTC28, ARMC3, FAT3, ALDH9A1, CAMTA1, TDRD12, UTRN, CEBPZOS, CUL5, KIF5C, DOCK2, SV2B, DIS3, RNF217, TMPRSS4, EMC2, BIN1, GNS, MPPED2, EGLN3, SESN3, MND1, DNAJC10, MEGF10, CDCA2, SH3BGRL2, RECK, MELK, HMG20A, CD200R1L, CLRN1, SENP8, FZD1, TXNL1, SSBP2, CSNK1A1, PLA2G4A, RNF2, CD55, TJP2, WWC2, TPST1, NKAIN2, SLC22A17, POLR3B, GATA6, EPM2A, LRRC20, NCOR1, TMEM123, DDIT4L, CHRDL2, LIN9, GSK3B, ABCC4, SUCLG1, DMXL1, PELI2, SYT5, ADRA2A, CACNA1I, MOV10L1, UHMK1, REPS1, CENPC, OTOGL, ART4, TSNAX, FYTTD1, CTSC, SACK1D, CPQ, RNF111, HLCS, TLE4, CFHR4, HNRNPA3, C1GALT1, LRCH3, PALS1, NCOA2, TTI2, SORBS2, GOLGA4, SCAF11, BMP2K, TMEM144, BAG2, PTEN, KIF13B, SPIN1, SLCO4A1, TMED5, LNPK, AKAP5, PPCDC, R3HCC1L, AEBP2, COPZ1, CAPZA3, WNK1, WDR70, HDGFL1, FGFBP3, CD47, WASHC4, PRKCH, CDK3, PDLIM5, LNX2, TMEM161B, ADK, TDRD3, YIPF4, RPS13, FREM3, TAFA2, PNN, RCAN2, DYM, RFC3, BRMS1L, CLEC9A, NIPAL2, PLAAT1, SLC30A2, TAFA5, VRK1, EIF4E3, VEZF1, RPRD1A, CXCL6, GRIK4, LINS1, LRRK2, USP32, RNF6, AK3, AKAP11, ULK1, MEX3C, RNF144B, LCLAT1, SSRP1, SAMD4A, ETFB, TMEM150C, SMYD3, ASAP1, ARHGEF38, ABTB3, BOC, CFL2, UFM1, ZNF277, LAMB1, MRTFB, DIXDC1, RIN3, STX8, SACM1L, CHIC2, EDIL3, LCOR, MAP3K20, LACC1, CPM, PAK4, HIVEP1, CCDC122, DYRK4, PIK3R1, CEP350, IVNS1ABP, LBR, KLF13, EIF3H, VPS8, SECISBP2L, LPIN2, STBD1, USPL1, DNAAF9, ZNF214, ARK2N, CRYBG1, SLC71A2, KCTD1, KIFAP3, LRRC8B, PPP4R1, FGF6, NFE2L2, DNAJC1, CD1B, TAF4B, CFAP69, PHAF1, NOL8, DDX60, GMCL1, IRAK3, NIPBL, RIF1, AHCYL2, ANKRD44, PHIP, ITPRID2, TBC1D5, IL15, URI1, AIG1, ANKHD1, TFEC, CEP85L, ZC3H6, CDC50A, BCLAF1, PAN3, EED, RNGTT, SLC30A1, SIDT1, TECPR2, CDC14B, BIRC6, SMAP2, FRS2, TFAM, PDE8B, PREP, NUMA1, SAE1, CRYM, RUFY3, ZNF148, RNF7, UBE2U, LGALS3, MFSD1, TMEM38B, FAM171A1, SULT1A1, LRRC17, CASP12, ITGA9, NRXN1, MIB1, SLC5A10, PBX3, POU5F2, ZDHHC21, GOLIM4, FAM13A, ARHGEF15, NAE1, SYPL1, ACYP2, PDK4, DGKE, CCNB1, CD2AP, VPS13C, WWP1, CCNL1, GJA3, SATB1, B4GALNT3, TIMP4, IPMK, NME8, PEAK1, PRDM4, TRMT11, EXT2, LRBA, SSR3, DGKH, IBTK, HDAC2, COL28A1, CPEB4, KAT6B, ARL4A, ARID4B, TMOD3, CCDC38, AGO4, CREM, CLIC4, GPR141, SVOPL, TUBE1, SLC25A46, PLK2, SFRP1, ADGRF1, PDCD10, STMN4, WDR49, FAM171B, KLF17, TG, CCDC91, PPIG, PGRMC2, PLCB4, ARL15, CTR9, IL1RN, SYNE2, XPO7, BUB3, VNN1, TUT4, CHGB, MELTF, BAZ2B, DIPK2A, FRYL, JMY, WDR43, ANKRD17, CPNE8, ZSWIM6, RBBP6, HADHB, KLF12, TOP1, EPB41L3, BCL6, TLR5, TCF12, WNK2, LCA5, HGF, SMIM15, ITPR2, LGR4, AGK, NRBF2, GLB1, EPC2, LTF, CREB5, FSTL1, FGF7, CDIN1, TES, HS3ST1, KCNMA1, VCAN, CTDSPL2, SYNRG, CDKN3, MAN1A2, TAOK1, ACSL3, ANO10, SLC2A4RG, MPHOSPH8, NUP42, AADACL2, USP38, DTNBP1, RIOK1, PDE11A, ZNF557, CD86, TAB2, CCR4, PDC, SNCA, C9orf85, NEGR1, AGBL2, AGR3, SNRK, PCNX1, BLTP3B, TBK1, MBLAC2, TMEM131, TM2D3, ZYG11A, PSME4, PCM1, MAN2A1, SHOC2, HTATIP2, FBXO11, ANGPT1, MRM1, ATP9B, HAUS5, CNIH3, FTO, CCDC71L, MPHOSPH10, LPL, ZCCHC7, CDKAL1, ANKRD31, TTC39A, CDCA7L, ZNF608, HERC2, NRXN2, XCL2, CUBN, MAPK8, ABCB5, POLN, ICE2, SPINK9, STARD4, PIK3CA, TRMT1L, AGPS, CHST10, ZCWPW2, RAP2B, RANBP9, ATP2B1, CDC42BPA, ANTXR2, ZFAND3, FAM168A, NAALADL2, KLF7, RICTOR, PRRG4, ZBTB20, MYO18B, NME7, AXDND1, ATR, POGLUT3, RNF216, FHL5, VPS13B, MICAL2, CPEB3, SLAIN1, RABGAP1, SRBD1, IL18R1, GTF3C4, RHBDL3, KLF4, STX7, RASL11B, TRAK1, SNX18, CIP2A, MTAP, PLCG1, CNTLN, RASAL2, GPR176, DNAJC25-GNG10, CACHD1, PGK2, SMAP1, ATP1B1, EXOC5, GARIN2, RNF144A, FEZ2, FOLR3, MMS22L, PARD3B, DOK6, TMC3, LOXL4, RASSF6, PROS1, CAMK2D, B3GALT2, GDF7, DLG1, CCDC150, UBE2Q2, MEF2D, MIS18BP1, ZNF273, OR5AU1, SLC27A2, FAR2, FAM110A, RAD51B, LRFN5, RTN1, CNOT7, MRPL1, RBFOX2, NEMF, GNG7, STPG1, IPCEF1, ACER3, GLS, RCAN3, GRIP1, KCNQ1, DYNLRB1, SEC63, EFCAB5, EXTL2, PMCH, ZNF385C, SMCO2, CYP4F3, PEX6, STOM, H3-5, DEPDC1, NANP, PRH1, MLLT3, LMBRD1, PKN2, SETD2, SUSD6, SLC8A3, WDPCP, VAPA, TRAM1, MARCHF7, GASK1B, LRRCC1, RNF145, DTWD1, ALKBH3, MANEA, LTBP1, BCAS3, GMNN, FMNL2, MSRB3, BARD1, G3BP2, SLC12A6, FER, EFCAB11, DAZL, GPR22, EDEM3, RAPGEF2, SETD9, WAPL, EIPR1, ANGPTL3, OR52H1, ERVFRD-1, VPS35, CHD9, KBTBD3, IREB2, ZNF804A, SZT2, STAG1, CXCL3, MYH7B, PDE3B, ADCY5, GLIS3, SLC10A7, SLC24A4, PHF21A, NDUFA12, DENND1B, PHGDH, SLC25A32, RTN4, TMEM106B, ABI2, PPBP, SULT2B1, CNOT4, ADAMDEC1, ABCA10, MSC, MBL2, SLC12A8, NUDT12, PCDH9, MAP3K1, ARHGAP24, AFTPH, DLD, LYPLAL1, ZNF644, SERP2, ACTL9, SSTR3, TSPAN13, ZNF490, SAMTOR, RAD23B, ARHGAP25, OXSR1, ACTR3, RGS17, LCORL, ERGIC2, PRSS3, DNAJC3, SART3, MICU2, FAM174A, CEP192, ZNF564, CR1L, METTL8, FZD6, KLF6, SRFBP1, SMIM18, CMSS1, SLC1A3, CCDC102B, MMP25, EMSY, TCTN3, ENTPD1, STXBP5, CCM2, KIAA0825, ZMYM2, RYK, CCNY, ANKRD26, FHIT, GSAP, ATF7IP, CCDC6, HHLA1, PRIMPOL, VPS25, COL17A1, SGK3, KCNJ16, GREB1L, SMC6, PAX3, LRRC8C, UCHL5, NSL1, UBR3, PPP1R15B, TGFB3, STRA8, CDK15, RB1CC1, CCDC14, MAFB, AJAP1, LY86
